Source: Rummagene, which extracts columns of genes from supplementary tables. Genes are given as human symbols even where the study used another organism, and not in the table's order.

Genes (5): LDHA, PDK1, PGK1, PKM, SLC2A1
Column: pone.0136142.s002.docx-0-Gene_Cells
Caption: BL cell lines and LCL121028 upon the treatment with 5 μM of 2-MeOE2 (see **S2 Table**)  Expression levels of genes involved in glycolysis upon treatment with 2-methoxyestradiol (2-MeOE2) and 10074-G5, assessed by Q-PCR, presented as the relative fold change.(DOCX)  Click here for additional data file

Paper: PMC4551852
